Source: Rummagene, which extracts columns of genes from supplementary tables. Genes are given as human symbols even where the study used another organism, and not in the table's order.

Genes (6): NPPB IL6 GJA1 GAPDH NPPA CCL2
Column: JAH3-12-e029053.pdf-10-Gene; JAH3-12-e029053-s001.pdf-0-Gene
Caption: ANP (atrial natriuretic peptide), BNP (brain natriuretic peptide), and GAPDH, are shown in Table **S1**  Table S1Figures S1–S11  Click here for additional data file

Paper: PMC10356026
